Paper: PMC12682632
Gene lists read by software from the paper's tables and supplementary files (Rummagene). Names were converted to human gene symbols, whatever the organism studied; row order is not kept.

Column: fneph-05-1678502.nxml-Table_2-Genes_encoding_the_protein
Genes (15): CD2AP CDH3 CXCL10 FABP1 FAT1 FLOT2 IQGAP1 ITGA3 MYO1E NPHS1 NPHS2 NRXN1 PLCE1 PODXL SYNPO
